Paper: PMC6588876
Source: Rummagene, which extracts columns of genes from supplementary tables. Genes are given as human symbols even where the study used another organism, and not in the table's order.

Column: 12870_2019_1849_MOESM5_ESM.xlsx-Sheet1-Unnamed_2
Caption: Among all three replicates, all proteins were annotated to **5**  Table S2. Gene ontology (GO) analysis of annotated proteins (XLSX 11 kb)
Genes (5): SOD1 PRTN3 HBP1 GPLD1 CAT
